Paper: PMC9308324
Gene lists read by software from the paper's tables and supplementary files (Rummagene). Names were converted to human gene symbols, whatever the organism studied; row order is not kept.

Column: 13578_2022_852_MOESM2_ESM.xlsx-Table_S5-Supplementary_Table_S5_RNA_sequencing_data
Caption: women undergoing hysterectomy or myomectomy at Northwestern University Prentice Women’s Hospital (Chicago, Illinois) from **2**  Additional file 2: Table S1. Case list and annotation. Table S2. Primers and oligonucleotide sequence information. Table S3. Antibody. Table S4. Deep sequencing and Duplex Sequencing data. Table S5. RNA sequencing data
Genes (2463): A1CF, A2M, AARD, AARSD1, AASS, ABCA7, ABCC10, ABCC2, ABCF2, ABCF3, ABHD17A, ABHD8, ABI2, ABL2, ABTB2, ACAA1, ACAT2, ACOT11, ACSL3, ACSL4, ACSM1, ACSM3, ACSM5, ACTG2, ACTL6A, ACY1, ACY3, ADA2, ADAM12, ADAM15, ADAM20, ADAM8, ADAMTS1, ADAMTS15, ADAMTS19, ADAMTS20, ADAMTS6, ADAMTS7, ADAMTSL2, ADAMTSL4, ADCK5, ADCY6, ADCY9, ADGRA2, ADGRF5, ADGRG2, ADGRG3, ADGRG6, ADISSP, ADORA2B, ADPGK, ADRA2A, AGAP4, AGGF1, AGO3, AGPAT1, AGRN, AIFM2, AJUBA, AK2, AKAP13, AKAP19, AKAP5, AKAP8L, AKAP9, AKR1B10, AKR1C3, AKT1S1, ALDH18A1, ALDH4A1, ALDH6A1, ALDH9A1, ALDOC, ALKBH4, ALKBH8, ALYREF, AMH, AMN, AMPD2, ANAPC2, ANGPTL4, ANK2, ANKDD1A, ANKHD1, ANKRD11, ANKRD12, ANKRD26, ANKRD36, ANKRD36C, ANKRD55, ANKRD9, ANKS1B, ANKZF1, ANLN, ANO7, ANTKMT, AP1M2, AP1S1, AP2M1, AP3M2, APEX1, APH1A, APMAP, APOBEC3B, APOBEC3G, APOC1, APOE, APOL2, APOM, AQP3, AR, ARAP1, ARF5, ARFGAP1, ARFRP1, ARHGAP11A, ARHGAP24, ARHGAP39, ARHGAP5, ARHGAP9, ARHGDIA, ARHGEF10, ARHGEF16, ARHGEF17, ARHGEF26, ARHGEF28, ARID1B, ARID4A, ARID4B, ARK2C, ARL13B, ARL17B, ARL2BP, ARL5A, ARL6IP1, ARL6IP4, ARL8A, ARMC1, ARMC5, ARMC7, ARMCX3, ARRDC1, ARSB, ARSJ, ARSL, ASAP1, ASAP2, ASB8, ASF1A, ASGR1, ASGR2, ASH1L, ASIC3, ASNSD1, ASPA, ASPM, ASPSCR1, ASRGL1, ATAD2, ATAD3A, ATAD3B, ATAD5, ATG10, ATG16L2, ATG2A, ATG4D, ATG9A, ATP13A1, ATP2B1, ATP2B4, ATP5MC1, ATP6V0C, ATP6V1E2, ATP8A2, ATP8B1, ATRX, ATXN2, ATXN2L, ATXN7, ATXN7L2, AURKA, AURKAIP1, AURKB, AXIN2, AZGP1, B3GALNT2, B3GALT6, B3GNT3, B4GALNT3, B4GALNT4, B4GALT1, B9D2, BAG6, BAIAP3, BANF1, BARD1, BAX, BAZ1B, BAZ2B, BBS5, BBX, BCAP31, BCAR1, BCAT1, BCL10, BCL2L1, BCL2L12, BCO2, BDH2, BDKRB1, BDP1, BEAN1, BEGAIN, BEND6, BGLAP, BICDL1, BICRA, BIN3, BIRC3, BIRC5, BIVM, BMF, BMP6, BMPER, BNC2, BNIP3L, BOC, BOD1L1, BOP1, BORCS7, BPIFB2, BPTF, BRAT1, BRD10, BRD7, BRICD5, BRMS1, BSCL2, BSDC1, BST2, BTBD3, BTLA, BUB1, BUB1B, BUD31, BZW1, C10orf95, C17orf75, C19orf33, C1QBP, C1QL1, C1QL3, C1QTNF6, C1QTNF7, C1orf159, C20orf204, C20orf96, C2orf69, C2orf72, C3, C4A, C4orf36, C5orf63, C6orf141, C7, C8orf82, CA5B, CABLES1, CACNA1A, CACNA1D, CACNB2, CACNB4, CACNG8, CACUL1, CADM4, CADPS, CADPS2, CALD1, CALR, CALU, CAMK2A, CAMK2G, CAMSAP3, CAP1, CAPG, CAPN1, CAPN10, CAPN15, CAPS, CARD11, CARM1, CARMIL2, CARNS1, CASP6, CASP8AP2, CASZ1, CAV1, CAV2, CAVIN2, CC2D2B, CCAR1, CCDC102B, CCDC106, CCDC110, CCDC112, CCDC136, CCDC142, CCDC163, CCDC18, CCDC181, CCDC186, CCDC191, CCDC22, CCDC32, CCDC43, CCDC59, CCDC66, CCDC7, CCDC71, CCDC80, CCDC85B, CCDC86, CCDC88A, CCDC9, CCDC91, CCL20, CCL21, CCL3, CCL4, CCL5, CCNC, CCR10, CCT4, CCT7, CD200, CD247, CD300A, CD302, CD320, CD3E, CD44, CD55, CD69, CD7, CD70, CD83, CD84, CD96, CDC20, CDC25A, CDC25C, CDC26, CDC34, CDC42BPA, CDC42EP3, CDC6, CDCA3, CDCA5, CDCA8, CDH24, CDK1, CDK10, CDK16, CDK2AP1, CDK4, CDK9, CDR2L, CDT1, CEBPZ, CENPA, CENPN, CENPO, CENPV, CEP112, CEP126, CEP15, CEP290, CEP295, CEP350, CEP41, CEP85L, CERS2, CES1, CES2, CFAP410, CFAP418, CHAC2, CHD1, CHD9, CHKA, CHMP1B, CHMP3, CHMP4A, CHMP6, CHODL, CHPF2, CHST13, CHST7, CHSY1, CHTF18, CHURC1, CIB2, CIMAP1B, CIMIP1, CIP2A, CIRSR, CITED2, CITED4, CKS2, CLASRP, CLCN7, CLDN12, CLEC3B, CLHC1, CLIC1, CLIC3, CLIP1, CLK1, CLMN, CLOCK, CLPTM1, CLPTM1L, CLSTN3, CLUH, CMIP, CMKLR1, CNGA1, CNIH2, CNKSR3, CNN2, CNNM3, CNOT1, CNOT3, CNOT4, CNTF, CNTLN, COASY, COCH, COL10A1, COL17A1, COL1A1, COL1A2, COL7A1, COL8A1, COL9A3, COPS5, COQ8A, CORIN, COX5A, CPEB3, CPEB4, CPED1, CPLANE1, CPLX2, CPNE7, CPS1, CPSF1, CPSF4, CPTP, CPXM1, CPXM2, CRB2, CRB3, CREB5, CREBRF, CRIP1, CRLF3, CRTC2, CRYAB, CRYZL1, CSE1L, CSF1, CSMD2, CSPP1, CSRNP3, CST7, CSTF1, CSTF2T, CTDNEP1, CTDP1, CTR9, CTSA, CTSD, CTSL, CTSW, CTU1, CUL4A, CUL5, CUX1, CWC27, CXCL13, CXCR3, CXXC1, CYBA, CYC1, CYP24A1, CYP2C9, CYP2D7, CYP2W1, CYP3A5, CYP4B1, CYP4Z1, DAAM1, DAB1, DAB2, DAB2IP, DALRD3, DAPP1, DARS1, DAXX, DAZAP1, DBF4B, DBNDD2, DBT, DCAF15, DCAF7, DCLK1, DCPS, DCTD, DDAH2, DDIAS, DDOST, DDR2, DDRGK1, DDT, DDX10, DDX11, DDX23, DDX31, DDX39A, DDX39B, DDX46, DDX54, DEDD2, DEF6, DENND2C, DENND5B, DEPDC1, DES, DGAT1, DGKH, DGKQ, DGKZ, DHCR24, DHCR7, DHFR2, DHPS, DHRS3, DHX16, DHX29, DHX32, DHX34, DHX36, DHX37, DHX57, DHX9, DIAPH2, DIS3L, DKK3, DLC1, DLG1, DLG5, DLK1, DLL1, DLST, DLX1, DLX2, DMAP1, DMD, DMWD, DNAAF10, DNAAF2, DNAAF9, DNAJA1, DNAJA4, DNAJC15, DNAJC2, DNAJC24, DNAJC27, DNAJC5, DNAJC9, DPM1, DPM2, DPP4, DPP6, DPP7, DPP8, DPY19L4, DPYSL3, DRC9, DRD4, DSEL, DTNA, DTYMK, DUOX1, DUS1L, DUS3L, DUSP3, DUSP9, DVL1, DXO, DYNC1I1, DYNC1I2, DYNC1LI2, DYNC2I1, DYNC2I2, DYRK1B, DYRK2, DZIP3, E2F1, E2F3, EBF1, EBP, ECE1, ECI1, EDARADD, EDC4, EEA1, EEF2KMT, EFCAB13, EGFL8, EHMT1, EIF2AK2, EIF3E, EIF3F, EIF3G, EIF3J, EIF3M, EIF4A1, EIF4B, EIF4G1, EIF4H, EIF5B, ELAVL2, ELK1, ELMO3, ELMOD1, ELOVL1, ELP1, EMC6, EMC9, EMCN, EML3, ENAH, ENDOG, ENGASE, ENO1, ENOX1, ENPP3, ENTPD1, ENTPD6, EOLA1, EPB41L4A, EPC1, EPHA1, EPHA2, EPHB1, EPOP, EPS15, EPS8L1, EPS8L2, EPS8L3, ERCC8, ERF, ERGIC2, ERI1, ERICH1, ERN1, ERP27, ESF1, ESPN, ESRRA, ETHE1, ETNK2, ETV1, ETV3, ETV4, EVI5, EVPL, EXOG, EZH2, EZR, F10, F2, F2R, F2RL2, F3, F8, F8A1, FAAH, FAAP100, FABP3, FADD, FAM110A, FAM114A1, FAM133A, FAM133B, FAM171A2, FAM174C, FAM186A, FAM204A, FAM20C, FAM217B, FAM227A, FAM229A, FAM229B, FAM3C, FAM89A, FANCG, FARP2, FARSA, FASN, FASTK, FAT3, FBRS, FBXL17, FBXL18, FBXL19, FBXL2, FBXL6, FBXO17, FBXO2, FBXO46, FBXW5, FBXW8, FBXW9, FCSK, FDXR, FER, FERMT2, FEZ2, FGB, FGF12, FGF14, FGFR3, FGFR4, FGFRL1, FGG, FGL1, FIGN, FIGNL1, FILIP1, FJX1, FKBP14, FKBP4, FKRP, FKTN, FLT1, FLVCR1, FLYWCH1, FN1, FNBP1, FNBP1L, FNBP4, FNDC4, FNIP2, FOLR1, FOXA1, FOXC1, FOXJ1, FOXM1, FOXN3, FOXO3, FOXP1, FOXQ1, FOXS1, FPGT-TNNI3K, FRA10AC1, FRMD4A, FRYL, FSAF1, FSCN1, FTCD, FTH1, FTL, FURIN, FXYD7, FZD1, FZD3, GABARAP, GABPA, GABPB2, GABRE, GADD45G, GALNT2, GALNT3, GALNT7, GAMT, GAN, GANAB, GAPDH, GARIN2, GAS1, GATA4, GATD1, GCAT, GCC2, GDF10, GDF15, GDNF, GFER, GFPT2, GFUS, GGT1, GGT7, GHDC, GIMAP5, GIMAP7, GINS1, GINS2, GIT1, GJB1, GJC1, GK, GLB1L3, GLDC, GLI4, GLIS3, GLYCTK, GMNN, GMPPA, GNAO1, GNAQ, GNE, GNG12, GNG4, GNL3, GNLY, GOLGA4, GON7, GP2, GPAA1, GPATCH1, GPATCH2L, GPLD1, GPR137, GPR155, GPR161, GPR20, GPR22, GPR75-ASB3, GPRC5C, GPS2, GPX1, GPX2, GPX3, GPX4, GPX8, GRAMD1C, GRB7, GREB1L, GRID2, GRIN2A, GRINA, GRWD1, GSKIP, GSTM1, GSTM2, GTF2F2, GTF2H3, GTF2I, GTF2IRD2, GTF2IRD2B, GTF3C2, GTPBP6, GTSE1, GUCY1A1, GUCY1A2, GZMA, GZMB, GZMM, H1-10, H2AC6, H2AX, H2BC12, H2BC18, H3-3A, H4C9, HABP4, HACD1, HACL2, HAP1, HARS1, HBA1, HBB, HBS1L, HCN2, HDAC9, HDGF, HDGFL3, HEATR1, HEATR5A, HES4, HEXIM2, HFE, HGFAC, HGH1, HGS, HHAT, HIBCH, HID1, HIF3A, HILPDA, HIP1R, HIPK2, HIRA, HIVEP3, HJURP, HMGA1, HMGA2, HMGB3, HMGN2, HMGN4, HMGN5, HMGXB4, HNF1A, HNF4A, HNRNPAB, HOMER2, HOMER3, HOXA10, HOXB2, HOXB6, HOXB8, HPN, HPS3, HS6ST1, HS6ST3, HSD17B10, HSD17B12, HSD17B13, HSF1, HSH2D, HSPA8, HSPB1, HSPD1, HSPE1, HTR1D, HTR1F, HTR2A, HTRA2, HUNK, HYCC1, HYCC2, HYDIN, HYOU1, ICA1, ICA1L, ID1, ID3, IER3, IER5L, IFI44L, IFITM1, IFNGR1, IFRD2, IFT122, IFT20, IGDCC3, IGF1, IGF2BP2, IGFBP1, IGFBP3, IGFBP5, IKZF4, IL10RB, IL1RAP, IL2RB, IL32, IL3RA, INCENP, ING1, INHBB, INKA2, INMT, INO80E, INPP5B, INPPL1, INSYN2A, INTS1, INTS8, INTU, IQUB, IRAG1, IRAK1, IRF2BP1, IRF9, IRX2, ISCA1, ISG15, ISOC2, ITGA1, ITGAD, ITGAX, ITGB1BP2, ITGB4, ITIH3, ITIH5, ITPR1, ITPR3, ITPRID2, ITPRIPL2, ITSN2, JAG2, JAZF1, JMJD1C, JPT1, JRK, JUNB, KANK1, KAT6B, KBTBD6, KBTBD7, KCNB1, KCND3, KCNIP4, KCNJ5, KCNJ6, KCNK6, KCNK7, KCNMA1, KCNMB1, KCNN2, KCNN3, KCNQ5, KCTD1, KCTD11, KCTD14, KCTD16, KCTD5, KDM5A, KHDC4, KHDRBS3, KHNYN, KIF12, KIF18B, KIF1B, KIF20A, KIF21A, KIF26A, KIF27, KIF2C, KIF3A, KIF4A, KIF5B, KIFC1, KIFC2, KIR2DL1, KIR2DL3, KIR2DL4, KIR2DS4, KLB, KLF11, KLF15, KLF7, KLHDC10, KLHDC3, KLHL17, KLHL20, KLHL26, KLHL42, KLHL8, KLK3, KMT2C, KMT2E, KNOP1, KPNA2, KPNA5, KPNA6, KRABD2, KRCC1, KRT15, KRT18, KRT8, KRT81, KRT86, KTN1, L3MBTL1, LAD1, LAMA5, LAMC2, LAMC3, LARP1B, LARP7, LASP1NB, LAT, LAX1, LBHD1, LCA5, LCN2, LDB1, LDB3, LDHD, LDLRAD2, LEFTY2, LENG8, LGALS9, LGMN, LGR4, LGR5, LIF, LIG1, LIMS1, LIN52, LINGO2, LLGL1, LMCD1, LMF2, LMNB1, LMNB2, LMTK2, LNPK, LOX, LPAR4, LPCAT1, LPIN1, LPP, LRATD1, LRFN3, LRFN4, LRP12, LRP2BP, LRP3, LRP5, LRRC1, LRRC14, LRRC26, LRRC34, LRRC37A, LRRC45, LRRC4B, LRRC59, LRRCC1, LRRFIP1, LRRIQ1, LRRN3, LRRTM2, LRWD1, LSM1, LSM4, LTB4R, LY6K, LYPD3, LYRM1, LYRM2, LYRM7, LYRM9, LYST, LZTS2, MACC1, MACF1, MACROD1, MACROD2, MAD2L1, MADCAM1, MAFB, MAFG, MAFK, MAGEA6, MAGI2, MALRD1, MAN1A1, MAN1A2, MAN1B1, MANEAL, MAP1A, MAP1B, MAP2K2, MAP2K6, MAP3K10, MAP3K13, MAP3K2, MAP3K20, MAP3K21, MAP3K8, MAP7D3, MAP9, MAPDA, MAPK15, MAPK8IP3, MARCKS, MARCKSL1, MARK3, MAST4, MAT2A, MATK, MATN2, MATN3, MAZ, MBD3, MCAT, MCM2, MCM3AP, MCM5, MCM7, MCOLN1, MCRIP2, MCTP1, MED13L, MED15, MED16, MED26, MED30, MEDAG, MEF2B, MEF2C, MEIS2, MELK, MEMO1, MEN1, MEST, MET, METRN, METRNL, METTL1, METTL25, METTL8, METTL9, MEX3B, MEX3D, MFAP2, MFAP5, MFSD12, MGAT4B, MGAT4C, MGAT5, MGP, MIA2, MICAL3, MID1, MIF, MIGA2, MIIP, MIMS2, MINK1, MINPP1, MIS18A, MISP, MITF, MKLN1, MLC1, MLH3, MLKL, MLPH, MLST8, MLXIPL, MMAA, MMD, MMP11, MMP15, MMP17, MNS1, MOB3C, MOGAT1, MOSMO, MOSPD2, MOSPD3, MOV10, MOV10L1, MPDU1, MPG, MPHOSPH8, MPHOSPH9, MPO, MPZL2, MRGBP, MRGPRF, MROH6, MROH7, MRPL12, MRPL14, MRPL23, MRPL28, MRPL4, MRPL41, MRPL44, MRPL9, MRPS12, MRPS18A, MRPS2, MRPS24, MRPS34, MRRF, MRTFB, MS4A2, MSRB3, MT-CO1, MT-ND1, MT-ND4L, MTDH, MTERF3, MTHFD1L, MTMR9, MTRR, MUC20, MUL1, MXD3, MXRA5, MXRA8, MYADM, MYBL2, MYC, MYDGF, MYH10, MYH14, MYL5, MYLK, MYO9A, MYOCD, MYOM1, MYORG, MYRF, MZT2A, N4BP1, N4BP2, NAA15, NAA35, NAALADL2, NACC1, NADK, NADSYN1, NAF1, NAPA, NAV2, NBEA, NBEAL1, NBEAL2, NBPF8, NCAPD2, NCAPD3, NCAPG2, NCAPH, NCAPH2, NCEH1, NCKAP5, NCLN, NCR1, NDC1, NDE1, NDOR1, NDST2, NDUFAF2, NDUFS7, NECAB1, NECAP1, NECTIN1, NECTIN3, NEDD1, NEFH, NEK1, NEK2, NEK7, NELFB, NEMF, NETO2, NEU1, NEU4, NEURL4, NEXN, NFASC, NFAT5, NFATC4, NFE2L2, NFIA, NFIB, NFIC, NFKBIE, NFX1, NHERF1, NHP2, NHSL3, NIBAN2, NINJ1, NINL, NKAIN1, NKAIN3, NKAP, NKAPD1, NKAPL, NKG7, NKTR, NLGN1, NMB, NME1-NME2, NME9, NMRK2, NNAT, NOB1, NOP14, NOP2, NOP53, NOP58, NOS1AP, NOTUM, NOXA1, NPHP4, NPIPA7, NPIPB15, NPR2, NPRL3, NPTX1, NQO1, NR2C2AP, NR2F2, NR4A1, NR4A2, NRP2, NRTN, NRXN3, NSA2, NSMF, NSRP1, NSUN2, NT5C, NT5C3B, NT5DC2, NTAN1, NTHL1, NTMT1, NTRK3, NUBP1, NUBP2, NUCB2, NUCKS1, NUCLEOLIN, NUDT16L1, NUP188, NUP205, ODC1, OFD1, OGFR, OGG1, OLFML2A, ONECUT2, OPLAH, ORC1, ORM1, ORM2, ORMDL2, OSBP2, OSBPL1A, OSGIN1, OSM, OSMR, OTUD7B, OXTR, P2RX7, P4HB, PACSIN1, PAEP, PAFAH1B3, PAFAH2, PAG1, PAH, PAK1IP1, PAK4, PALM2AKAP2, PALMD, PALS1, PAM16, PANK1, PANX2, PAOX, PAPOLA, PARD3B, PARD6B, PARVA, PATJ, PBK, PBX1, PBX2, PC, PCBP1, PCBP3, PCCA, PCDH17, PCDH7, PCDHB12, PCDHB9, PCDHGA8, PCED1A, PCGF2, PCK1, PCK2, PCNA, PCNX3, PCNX4, PCP4, PCSK5, PCSK7, PDE10A, PDE11A, PDE2A, PDE8B, PDIA3, PDIA4, PDIA6, PDK1, PDK2, PDK4, PDLIM3, PDS5B, PDXP, PDZD7, PEAK3, PER3, PES1, PEX16, PEX5, PFAS, PFDN6, PFKL, PGAM1, PGAP3, PGAP6, PGC, PGCKA1, PGD, PGGT1B, PGM2L1, PGP, PHACTR1, PHACTR2, PHB1, PHC1, PHETA1, PHF14, PHF20L1, PHGDH, PHIP, PHKG2, PHLDB3, PHYHD1, PHYHIPL, PIAS1, PIAS2, PIAS3, PIDD1, PIERCE1, PIGB, PIGM, PIGO, PIGU, PIGW, PIGX, PIH1D1, PIK3C3, PIK3CA, PIM3, PINLYP, PIP4P1, PISD, PITPNM1, PITX1, PKD1L2, PKD1L3, PKD2L2, PKIB, PKMYT1, PKN3, PKP3, PLA2G12A, PLA2G6, PLCD3, PLCD4, PLCE1, PLCL2, PLCXD1, PLEKHA1, PLEKHB1, PLEKHF1, PLEKHH2, PLIN5, PLK1, PLPP1, PLXNA1, PLXNB1, PM20D2, PMEL, PMM1, PNISR, PNP, PODN, PODXL, PODXL2, POLA1, POLD1, POLD2, POLK, POLR1A, POLR1E, POLR1G, POLR2A, POLR2B, POLR2E, POLR2F, POLR2J2, POLR2J3, POLR3GL, POLR3H, POLRMT, POMT1, POMT2, POR, POU5F2, PPARGC1B, PPIA, PPIB, PPIC, PPIF, PPIG, PPIL2, PPL, PPM1K, PPP1CA, PPP1R12A, PPP1R12B, PPP1R14B, PPP1R15B, PPP1R16A, PPP1R26, PPP1R35, PPP1R37, PPP1R3B, PPP1R3G, PPP2R5D, PPP3CA, PPP4C, PPP6R1, PRC1, PRDM2, PRDX1, PRDX2, PRELID1, PRELID2, PRELP, PRF1, PRIM2, PRKAA2, PRKCB, PRKCZ, PRKDC, PRKG1, PRMT1, PRMT3, PRMT5, PRMT6, PROC, PROM1, PRPF38B, PRR22, PRR36, PRR4, PRR7, PRRC2A, PRRC2B, PRRC2C, PRSS48, PSKH1, PSMB10, PSMC1, PSMD1, PSMD11, PSME4, PTCHD1, PTCHD4, PTDSS2, PTGES3L, PTGFR, PTHLH, PTN, PTPDC1, PTPN14, PTPN23, PTPRD, PTTG1, PUM1, PURA, PUS1, PUS3, PUS7L, PUSL1, PWP2, PWWP2A, PYCARD, PYCR1, PYCR3, QSOX2, RAB11FIP2, RAB11FIP3, RAB17, RAB1B, RAB20, RAB29, RAB31, RAB33A, RAB3A, RAB3GAP2, RAB42, RAB5IF, RAB9B, RABGGTA, RAC2, RAC3, RACGAP1, RAD50, RADIL, RAET1G, RAI1, RAI14, RALBP1, RALGAPA1, RANBP10, RANBP17, RANGAP1, RAP1GAP, RAP1GAP2, RAPGEF6, RASA4, RASAL3, RASD1, RASGRP3, RASL11A, RASSF10, RASSF2, RASSF7, RB1CC1, RBCK1, RBFOX3, RBKS, RBM19, RBM25, RBM26, RBM38, RBM4, RBM41, RBM43, RBMS1, RBMS3, RBP4, RBPJ, RC3H2, RCC2, RCE1, RCN2, RDH10, RDH11, RDX, REEP1, REEP4, RELA, REM2, REPIN1, REST, REV3L, REXO1, RFC1, RFC3, RFNG, RFT1, RFX5, RFXANK, RGS1, RGS17, RGS4, RGS5, RGS7BP, RHBDD3, RHOB, RHOD, RHOF, RHOQ, RIC1, RIC3, RICTOR, RILPL1, RIMBP2, RIOK1, RIPK4, RIPOR2, RMC1, RNF113A, RNF115, RNF138, RNF139, RNF150, RNF166, RNF167, RNF170, RNF180, RNF182, RNF183, RNF212, RNF214, RNF25, RNF26, RNF31, RNF44, RNGTT, RNPC3, RO60, ROCK1, ROCK2, ROR1, RORA, RPA4, RPAP2, RPGR, RPL10, RPL13, RPL18A, RPL30, RPL41, RPL6, RPLP0, RPP25, RPS2, RPS28, RPS5, RPS6KA4, RPS6KB2, RPS9, RPSA, RPUSD1, RRM2, RRP15, RSAD2, RSF1, RSPH3, RSPO3, RSRC1, RTF1, RTKN, RTN4, RTN4R, RUMY1, RUNDC1, RUNX1T1, RUNX3, RUSF1, RUVBL2, RWDD1, RYR2, RYR3, S100A1, S100A16, S100A2, SAC3D1, SACK1G, SACK1H, SAFB, SAMD11, SAMD4A, SAP25, SAPCD2, SASH1, SAV1, SBF1, SBF2, SCAF11, SCAMP3, SCAND1, SCAND3, SCAPER, SCARB1, SCARF2, SCCPDH, SCD, SCGB1D2, SCGB1D4, SCGB2A1, SCHIP1, SCN2A, SCN2B, SCN3B, SCO2, SCP2, SCRG1, SCRIB, SCUBE3, SCX, SDC1, SDCCAG8, SDF2L1, SDF4, SEC14L1, SEC24C, SEC24D, SEC61A1, SEC63, SECTM1, SELENOI, SELENOO, SELENOP, SEMA3F, SEMA4D, SEMA4G, SEMA5A, SEMA6A, SEPHS2, SERPINC1, SERPIND1, SERPINE1, SERPINF2, SERTAD4, SERTM2, SETBP1, SETD1A, SF3B3, SFN, SFRP1, SFT2D1, SGCD, SGSM3, SH2B2, SH2D2A, SH3BP1, SH3TC2, SHC1, SHISA6, SHMT1, SHMT2, SHPRH, SHROOM4, SINHCAF, SIX5, SKA1, SKIC2, SLC12A2, SLC12A8, SLC13A4, SLC16A3, SLC17A5, SLC17A9, SLC19A1, SLC1A4, SLC22A31, SLC22A4, SLC23A1, SLC24A1, SLC25A10, SLC25A25, SLC25A29, SLC25A39, SLC26A2, SLC26A6, SLC27A4, SLC2A1, SLC2A4RG, SLC30A7, SLC33A1, SLC35A4, SLC35C1, SLC35D1, SLC35D2, SLC35E2B, SLC35G1, SLC37A3, SLC38A12, SLC38A5, SLC38A9, SLC39A1, SLC39A4, SLC39A5, SLC39A7, SLC44A4, SLC4A11, SLC4A2, SLC51B, SLC52A2, SLC6A12, SLC6A6, SLC6A8, SLC7A3, SLC8B1, SLIT3, SLITRK4, SLMAP, SLTM, SLU7, SMAD1, SMARCD2, SMCR8, SMIM10, SMIM7, SMIM8, SMN2, SMNDC1, SMO, SMOC1, SMOC2, SMOX, SMPD1, SMPD4, SMPDL3A, SMURF2, SMYD5, SNAPC4, SNORC, SNRNP40, SNRPG, SNTB2, SNX22, SNX24, SNX25, SNX8, SOBP, SOCS1, SORBS1, SORCS1, SORD, SOWAHC, SOX18, SOX7, SOX9, SP100, SP5, SPACA6, SPAG5, SPARCL1, SPATC1L, SPDYE2B, SPDYE5, SPDYE6, SPHK1, SPINK2, SPINK5, SPINT1, SPOCK1, SPOP, SPRED2, SPSB2, SPTSSA, SRC, SRD5A1, SREBF1, SREK1, SREK1IP1, SRFBP1, SRGAP1, SRP72, SRPK2, SRRM1, SRSF11, SRSF2, SRSF9, SSBP3, SSBP4, SSNA1, SSPN, SSTR1, ST14, ST3GAL6, ST8SIA1, STAP2, STARD9, STC1, STEAP3, STIP1, STK11, STK11IP, STK3, STK32C, STK38L, STOX2, STRA6, STRBP, STUB1, STX12, STX17, STXBP2, STXBP5L, SULF1, SULT1A2, SULT1C4, SUN2, SURF4, SVBP, SVIL, SYDE2, SYNGR2, SYNJ2, SYNJ2BP, SYNM, SYNPO2, SYT12, SYT2, SYT7, SYVN1, SZRD1, TACC1, TACC3, TAF1C, TAF3, TAF4, TAF4B, TAF6, TAGLN, TAGLN2, TAMALIN, TAOK3, TARS1, TAS2R4, TAX1BP1, TBC1D2, TBC1D32, TBC1D3L, TBCA, TBCD, TBL3, TBX3, TCEAL3, TCEAL9, TCF23, TCF4, TCF7L2, TCIRG1, TCN1, TCP1, TEAD1, TEAD2, TEAD4, TECR, TELO2, TENM1, TENT4A, TENT4B, TENT5B, TENT5C, TERF1, TES, TESC, TESK1, TFAP4, TFDP1, TFG, TFPT, TFRC, TGFB1, TGFBR3L, TGM1, TH, THBS4, THEM6, THOC2, THOP1, THSD4, THSD7A, THUMPD2, THY1, TICRR, TIMCC, TIMM10, TIMM13, TJAP1, TJP3, TK1, TKT, TLCD2, TLR2, TM4SF4, TM7SF2, TMC4, TMC8, TMED1, TMEM102, TMEM106A, TMEM106C, TMEM115, TMEM132A, TMEM160, TMEM161A, TMEM179B, TMEM184A, TMEM205, TMEM222, TMEM238, TMEM259, TMEM266, TMEM52, TMEM63B, TMEM86A, TMIGD2, TMPRSS4, TMT1B, TMUB1, TNC, TNFRSF10B, TNFRSF18, TNFRSF19, TNFRSF21, TNFRSF25, TNFRSF4, TNPO3, TNRC6A, TNRC6B, TNS1, TNS3, TOE1, TOGARAM2, TOMM34, TOMM5, TOP2A, TOP6BL, TOPORS, TOR4A, TOX3, TP53I13, TPRA1, TPRN, TPST1, TPX2, TRABD, TRADD, TRAF2, TRAF3IP2, TRAF4, TRAF7, TRANK1, TRAP1, TRH, TRIB3, TRIM2, TRIM38, TRIM44, TRIM56, TRIP11, TRIP13, TRMT1, TRMT13, TROAP, TRPA1, TRPC4AP, TRPM8, TRPV1, TRRAP, TSBP1, TSHZ1, TSHZ2, TSHZ3, TSKU, TSNAX, TSPAN12, TSPAN15, TSPAN8, TSR3, TST, TSTD1, TTBK2, TTC14, TTC3, TTC31, TTF2, TTLL12, TTLL5, TTLL7, TTYH2, TUBA4A, TUBB4B, TUFM, TUNAR, TUT1, TVP23B, TWIST2, TXNRD1, TYW3, U2AF1, U2SURP, UACA, UBALD1, UBE2C, UBE2G2, UBE2J2, UBE2L5, UBE2S, UBE3A, UBE3D, UBQLN4, UBXN1, UBXN7, UCK1, UCK2, ULK1, ULK3, UNC13B, UNC93B1, UPF2, UPF3A, UPF3B, USF1, USO1, USP13, USP16, USP20, USP27X, USP44, USP47, USP53, USP8, UTP14C, UTP23, UXS1, VAC14, VARS2, VCAM1, VCL, VDR, VEZT, VGF, VGLL3, VILL, VIPR2, VPS18, VPS25, VPS37B, VPS52, VSTM4, VTN, VWCE, WASHC3, WBP1, WBP4, WDR18, WDR27, WDR31, WDR46, WDR5, WDR6, WDR62, WDR74, WDR81, WDR86, WDTC1, WEE2, WFDC1, WFIKKN1, WFIKKN2, WIPF3, WNK2, WNT2B, WNT4, WNT6, WNT9A, WRAP53, WRNIP1, WSB1, XAB2, XDH, XPA, XRCC1, XRCC3, XRCC4, XRCC6, XXYLT1, YAF2, YBX1, YDJC, YIF1A, YJU2, YWHAB, ZAP70, ZBED6, ZBTB10, ZBTB17, ZBTB20, ZBTB43, ZBTB44, ZBTB45, ZBTB7A, ZC3H12A, ZC3H12B, ZC3H13, ZC3H6, ZC3H7B, ZCCHC14, ZCCHC17, ZCCHC3, ZCRB1, ZDHHC12, ZDHHC15, ZDHHC4, ZDHHC8, ZEB1, ZER1, ZFHX2, ZFHX3, ZFHX4, ZFP14, ZFP36, ZFP36L1, ZFTRAF1, ZMYM5, ZMYND10, ZMYND19, ZNF106, ZNF12, ZNF154, ZNF20, ZNF205, ZNF217, ZNF219, ZNF224, ZNF234, ZNF257, ZNF282, ZNF292, ZNF35, ZNF366, ZNF37A, ZNF383, ZNF385D, ZNF397, ZNF414, ZNF417, ZNF428, ZNF430, ZNF438, ZNF444, ZNF446, ZNF462, ZNF493, ZNF503, ZNF512B, ZNF513, ZNF514, ZNF517, ZNF551, ZNF563, ZNF566, ZNF570, ZNF573, ZNF574, ZNF585A, ZNF598, ZNF600, ZNF605, ZNF611, ZNF623, ZNF626, ZNF628, ZNF652, ZNF654, ZNF670, ZNF680, ZNF683, ZNF687, ZNF697, ZNF70, ZNF714, ZNF721, ZNF75A, ZNF787, ZNF791, ZNF793, ZNF827, ZNF829, ZNF837, ZNF865, ZNF891, ZNRD2, ZSCAN23, ZW10, ZWINT

Column: 13578_2022_852_MOESM2_ESM.xlsx-Table_S5-Unnamed_8
Genes (257): ABCA12, ABL2, ABTB2, ADCK1, ADCY1, AEN, AMD1, ANGEL2, ANKRA2, ANP32E, AQP11, ARGLU1, ARHGEF39, ASPA, ASPM, ATF3, ATP8B1, ATPSCKMT, BAX, BBC3, BCL2L1, BEND3, BIRC5, BORA, BTG2, C11orf96, C12orf57, C12orf60, C1QTNF12, C22orf23, CABP1, CACNA1C, CASP8AP2, CCDC138, CCDC18, CCDC89, CCN1, CCNE2, CCNG1, CD55, CDC20, CDC25C, CDCA3, CDCA7, CDCA8, CDKN1A, CENPE, CEP162, CHD2, CLASP1, COBLL1, COL27A1, CPEB4, CYP3A7, DBF4, DCP1B, DDB2, DEPDC1B, DGCR8, DNAI3, DNAJB2, DTL, DUSP5, DYRK3, E2F2, ECH1, EGR3, EID2B, EIF5, ELAC1, ENO2, ERI2, EXOSC8, FAM111B, FAM167A, FAS, FBXO43, FBXO5, FBXO9, FDXACB1, FDXR, FERMT3, FLT3LG, FLYWCH1, FOLR3, FOS, FRMD4A, FRMPD4, FSD1L, FST, FSTL3, FZD5, GADD45A, GAL3ST4, GALNT18, GBGT1, GDF15, GHDC, GJC2, GLI4, GMNN, GREB1, H1-5, H2AC11, HDAC9, HELLS, HHAT, HIPK4, HKDC1, HMGB2, HMMR, HNRNPH1, HS1BP3, HSPA1A, HSPA1B, HSPA4L, HSPB8, ICAM1, IER3, IFFO1, IFT88, IGLON5, INHBA, INKA2, ITPKA, LFNG, LIF, LIN9, LMNB1, LRATD2, LURAP1, LYL1, MAFG, MAMDC2, MAP3K10, MAP4K1, MAP7, MAT2A, MCM10, MCM2, MCM3, MCM4, MCM5, MCM6, MCM7, MCTP2, MDM2, MECOM, MSH6, MT3, MTERF2, MXD3, NBPF1, NCAPG, NCOA5, NDC80, NECTIN4, NGF, NLRP3, NPC1, NRROS, NUAK2, OIP5, OSGIN1, PANX2, PAQR4, PAXBP1, PGPEP1, PHLDA3, PIDD1, PIF1, PLCXD3, PLK1, PLK3, PNMA8B, POLE2, PPM1D, PPP1R15A, PRIMPOL, PROSER2, PSRC1, PTPRR, PYGM, RABGGTA, RAPGEF3, RBM14, RBP4, RGS16, RIT1, RRAD, RSPO3, RUSC2, SACK1H, SAMD5, SAP30, SESN1, SFPQ, SGO2, SLBP, SLC19A2, SLC20A1, SLC31A2, SLC4A11, SLC52A1, SLC9A1, SLCO5A1, SLFN13, SPATA18, SPIN4, SQSTM1, SRSF1, SRSF2, SRSF6, STC2, STOM, SUV39H2, SYN1, TAF5, TAFA3, TCERG1L, THSD1, TIGAR, TLCD3B, TM6SF1, TMCC2, TMEFF1, TMEM217, TMPO, TNFRSF10A, TNFRSF10B, TNFRSF10C, TNFRSF14, TNFSF9, TOB1, TOR3A, TRIB1, TRIM59, TSPYL4, TUBB1, TUBB4B, UAP1L1, UNG, VSIG10L, VWCE, XPA, ZBTB17, ZC3HAV1, ZFP36L1, ZFPM1, ZNF10, ZNF124, ZNF205, ZNF326, ZNF367, ZNF594, ZNF681, ZRANB2
